Paper: PMC11696457
Gene lists read by software from the paper's tables and supplementary files (Rummagene). Names were converted to human gene symbols, whatever the organism studied; row order is not kept.

Column: 41598_2024_83115_MOESM1_ESM.xls-genemania-network_4-Organism_H_sapiens
Genes (20): NRG2, A4GALT, RAD50, MRE11, GSS, LGALS3BP, GINS3, ABHD8, PPME1, CEP152, NBN, CTSA, RBM3, SRGAP3, SH2B1, YIPF3, ECHS1, CTSF, APBB3, BZW2

Column: 41598_2024_83115_MOESM1_ESM.xls-genemania-network_4-Unnamed_1
Genes (15): LGALS3BP, YIPF3, ABHD14A, SH2B1, NBN, MRNIP, CTSF, SRGAP3, BZW2, PPME1, GINS3, APBB3, GSS, CTSA, RAD50
